Paper: PMC12422919
Source: Rummagene, which extracts columns of genes from supplementary tables. Genes are given as human symbols even where the study used another organism, and not in the table's order.

Column: Table1.xlsx-Sheet1-HLA-A
Genes (325): ABAT, ADGRE1, AKR7A3, AP1G1, AP3B1, ARAF, ARRB2, AXL, BAG6, BCL11B, BID, BLOC1S3, BRAF, BTN2A2, C5orf15, CADM1, CASP3, CASP8, CCDC88A, CCL2, CCL3, CCL4, CCL5, CCL7, CD101, CD109, CD160, CD2, CD226, CD244, CD247, CD48, CD70, CD96, CDH3, CDHR1, CEACAM1, CEBPG, CHP1, CHP2, CLEC12B, CLEC1A, CLEC2A, CLEC2D, CLIC2, CLNK, CNPY3, CNPY4, CORO1A, COX7A2L, CREB1, CREB3L4, CRK, CRTAM, CRTC2, CRTC3, CSF1, CSF2, CSNK2A2, CSTA, CSTB, CTPS1, CTSD, CXCL14, CYP27A1, CYP27B1, DCAF12, DCAF15, DDX55, DNMT3B, DYNLL1, DYRK2, EIF3M, ELF4, ELMOD3, ENTPD5, FAS, FASLG, FCER1G, FCGR3A, FCGR3B, FGR, FLT3LG, FOSL1, FST, FUT4, FYN, GAS6, GATA2, GMPR, GPR137B, GPRC5C, GRB2, GRIN1, GZMB, HAVCR2, HCST, HDC, HDGFL2, HEY1, HLA-B, HLA-C, HLA-E, HLA-F, HLA-G, HOXA1, HRAS, HS2ST1, HS3ST1, HSPA4, HSPB6, ICAM1, ICAM2, IFNA1, IFNA10, IFNA13, IFNA14, IFNA16, IFNA17, IFNA2, IFNA21, IFNA4, IFNA5, IFNA6, IFNA7, IFNA8, IFNAR1, IFNAR2, IFNB1, IFNE, IFNG, IFNGR1, IFNGR2, IFNK, IFNW1, IKBKG, IL12A, IL12B, IL15, IL18, IL18R1, IL18RAP, IL2, IL21, IL21R, IL23A, IL23R, IL2RG, IL32, ISM2, ITGAL, ITGB2, ITIH2, JAK3, KAT7, KDM4C, KIR2DL1, KIR2DL2, KIR2DL3, KIR2DL4, KIR2DL5A, KIR2DS1, KIR2DS2, KIR2DS3, KIR2DS4, KIR2DS5, KIR3DL1, KIR3DL2, KIR3DS1, KIRREL3, KLRC1, KLRC2, KLRC3, KLRC4-KLRK1, KLRD1, KLRF2, KLRG1, KLRK1, KNSTRN, KRAS, KRT86, LAG3, LAMP1, LAMP2, LAT, LCK, LCP2, LEP, LGALS9, LILRB1, LILRB5, LYST, MAP2K1, MAP2K2, MAPK1, MAPK3, MERTK, METTL21A, MICA, MICB, MLST8, MYL6B, NAA16, NCR1, NCR2, NCR3, NECTIN2, NFAT5, NFATC1, NFATC2, NFATC2IP, NFATC3, NFATC4, NLRC4, NOTCH3, NRAS, PAK1, PDPN, PGLYRP2, PGLYRP3, PGM3, PIBF1, PIK3CA, PIK3CB, PIK3CD, PIK3CG, PIK3R1, PIK3R2, PIK3R3, PIK3R5, PIK3R6, PLCG1, PLCG2, PORCN, PPP3CA, PPP3CB, PPP3CC, PPP3R1, PPP3R2, PRDM1, PRDX1, PRF1, PRKCA, PRKCB, PRKCD, PRKCG, PSMC4, PTK2B, PTPN11, PTPN22, PTPN6, PTPRC, PVR, RAB27A, RABL3, RAC1, RAC2, RAC3, RAET1E, RAET1G, RAF1, RAG1, RAG2, RASGRP1, RHBDD3, RNF19B, RPL37A, SDCBP, SERPINB4, SERPINB9, SH2D1A, SH2D1B, SH3BP2, SHC1, SHC2, SHC3, SHC4, SLAMF6, SLAMF7, SLC7A7, SMCO4, SNX27, SOS1, SOS2, SP110, SP3, SPP1, STAT5B, STXBP2, SYK, THBD, TICAM1, TNF, TNFRSF10A, TNFRSF10B, TNFRSF10C, TNFRSF10D, TNFSF10, TOGARAM2, TOX, TREM2, TSLP, TUBB, TUBB4B, TUSC2, TYRO3, TYROBP, UBASH3A, ULBP1, ULBP2, ULBP3, UNC13D, UPP1, VAMP7, VAV1, VAV2, VAV3, VCAM1, WIPF1, XCL1, XIAP, YBX2, ZAP70, ZBTB1, ZNF683
